Paper: PMC6245861
Source: Rummagene, which extracts columns of genes from supplementary tables. Genes are given as human symbols even where the study used another organism, and not in the table's order.

Column: 13148_2018_579_MOESM2_ESM.xlsx-S3-Table_S3_Differentially_expressed_genes_in_PTC_compared_to_NT_from_TCGA_database
Caption: miRNA genes in PTC, we assessed miRNA sequencing data from TCGA, revealing 58 miRNAs (**2**)  Table S1. Identification of 58 differentially expressed microRNAs detected in the comparison between PTC and NT from the TCGA database. Table S2. Integration between DNA methylation probes and the corresponding miRNA expression. Table S3. Differentially expressed genes in PTC compared to NT from TCGA database. Table S4. MicroRNA and target-mRNA interactions obtained by the integrative analysis (TCGA database), comprising the miRNAs potentially regulated by DNA methylation. Table S5. Comparison of miRNA genes methylation, miRNA, and target gene expression with clinical features (clinical stage, extrathyroidal extension, node metastasis and BRAF mutation) using the TCGA database. Table S6. List of 452 target transcripts of miRNA potentially regulated by methylation after mimic transfection in TPC1 cell line. Table S7. Significant pathways (P value< 0.05) enriched by target genes of hsa-miR-21-5p and hsa-miR-146b (5p and 3p) identified by IPA. Table S8. Significant pathways (P value< 0.01) enriched by target genes of hsa-miR-21-5p and hsa-miR-146b (5p and 3p) identified by KOBAS 3.0 (http://kobas.cbi.pku.edu.cn). Table S9. Clinical-pathological characteristics of the patients included in the study. Table S10. Primer sequences, amplicon size, number of CpGs flanked in the amplification and PCR temperature conditions. Table S11. Selection criteria of the miRNA targets selected for RT-qPCR validation. Table S12. Characteristics of the primers used in the transcripts expression level analyses by RT-qPCR. (XLSX 295 kb)
Genes (2296): AAK1, ABCA10, ABCA4, ABCA6, ABCA8, ABCA9, ABCC11, ABCC3, ABCC4, ABCC8, ABCG4, ABHD17C, ABI3BP, ABR, ABTB2, ABTB3, ACACB, ACAN, ACBD7, ACER2, ACKR5, ACOT7, ACP5, ACR, ACSL6, ACSM1, ACSM2A, ACSM5, ACTBL2, ADAM12, ADAM22, ADAM23, ADAM33, ADAMTS14, ADAMTS18, ADAMTS5, ADAMTS7, ADAMTS9, ADAP2, ADD3, ADGRA3, ADGRB3, ADGRE2, ADGRG3, ADGRV1, ADH1A, ADH1B, ADH1C, ADIG, ADIPOQ, ADK, ADM, ADM2, ADORA1, ADORA3, ADRA1B, ADRA2C, ADTRP, AFF2, AGPAT4, AGR2, AGR3, AGTR1, AHNAK2, AIF1L, AJAP1, AK1, AK7, AKAP12, AKAP3, AKR1C1, AKR1C2, AKR1E2, ALDH1A1, ALDH1A2, ALDH1A3, ALDH1B1, ALDH1L1, ALDH3B1, ALDH3B2, ALK, ALKAL2, ALOX12B, ALOX15B, ALOX5, ALPL, AMBP, AMIGO2, AMN, AMY2A, ANGPTL1, ANGPTL4, ANGPTL5, ANK2, ANK3, ANKK1, ANKRD22, ANKRD29, ANKRD35, ANKRD37, ANKRD53, ANKS1B, ANLN, ANO5, ANO7, ANTXR1, ANXA1, ANXA8, AOX1, APLN, APLNR, APOA1, APOBEC2, APOBEC3H, APOC1, APOC2, APOD, APOE, AQP1, AQP4, AQP5, AQP6, AQP9, AR, ARAP2, ARC, AREG, ARHGAP19, ARHGAP20, ARHGAP23, ARHGAP24, ARHGAP28, ARHGAP36, ARHGAP6, ARHGDIB, ARHGEF28, ARMC3, ARMCX3, ARRDC2, ARSI, ARSJ, ARSL, ART4, ART5, ASF1B, ASGR1, ASIP, ASPA, ASPG, ASPHD1, ASPM, ASPNAT, ASXL3, ATF3, ATP10A, ATP10B, ATP11A, ATP2C2, ATP4A, AURKB, AUTS2, AVPR1A, AXIN2, B3GALT2, B3GALT5, B3GAT1, B3GNT3, B3GNT4, B3GNT7, B3GNT8, B4GALNT2, B4GALNT3, B4GALT6, BAALC, BAIAP3, BARX2, BASP1, BATF3, BAX, BBC3, BBLN, BBOX1, BCAT1, BCL11A, BCL11B, BCL2, BCL2L11, BCO1, BCO2, BEAN1, BEX1, BHLHE22, BHLHE40, BHMT2, BICC1, BICDL2, BID, BIRC5, BIRC7, BLK, BMAL1, BMAL2, BMERB1, BMP1, BMP2, BMP5, BMP8A, BMP8B, BMPR1B, BNC1, BNIPL, BRINP2, BRINP3, BRIP1, BRSK1, BRSK2, BTBD17, BTNL8, BUB1, BUB1B, C10orf67, C10orf95, C14orf180, C16orf46, C16orf86, C16orf89, C17orf107, C19orf33, C1QL1, C1QL2, C1QL4, C1QTNF12, C1QTNF4, C1QTNF7, C1R, C1S, C1orf116, C1orf226, C20orf202, C2CD4A, C2CD4B, C2CD4C, C2orf81, C3orf52, C5AR2, C6, C6orf118, C6orf141, C7, C9orf50, CA11, CA12, CA2, CA4, CA7, CABCOCO1, CABYR, CACNA1B, CACNA1C, CACNA1D, CACNA1H, CACNA1I, CACNA2D1, CACNA2D3, CACNB1, CACNB4, CACNG4, CADM2, CAMK1D, CAMK1G, CAMK2N1, CAMK2N2, CAPN11, CAPN12, CAPN3, CAPN6, CAPN8, CAPSL, CARD9, CARNS1, CARTPT, CASTOR2, CASZ1, CATSPER1, CATSPERZ, CAVIN2, CBARP, CBLC, CBLN1, CBLN4, CBR3, CBX2, CC2D2B, CCBE1, CCDC110, CCDC141, CCDC146, CCDC170, CCDC178, CCDC39, CCDC78, CCDC81, CCDC85A, CCDC9B, CCL13, CCL14, CCL17, CCL18, CCL19, CCL20, CCL21, CCL26, CCM2, CCN1, CCN2, CCN5, CCNA1, CCND1, CCND2, CCNE2, CCNP, CCR1, CCR10, CCR3, CCSER1, CD109, CD151, CD164L2, CD1A, CD207, CD300LF, CD300LG, CD33, CD36, CD38, CD40LG, CD44, CD55, CD70, CD8A, CDA, CDADC1, CDC14B, CDC14C, CDC25C, CDC42BPG, CDC42EP1, CDC42EP2, CDC42EP3, CDC42EP5, CDC45, CDC6, CDH13, CDH15, CDH16, CDH19, CDH2, CDH22, CDH24, CDH3, CDH4, CDH6, CDH8, CDHR3, CDKL1, CDKN1A, CDKN2A, CDKN2B, CDON, CDR2L, CDSN, CDT1, CEACAM6, CECR2, CELF4, CELF5, CEMIP, CENPF, CENPK, CENPM, CENPU, CEP55, CEP85L, CES1, CFAP107, CFAP126, CFAP206, CFAP210, CFAP221, CFAP43, CFAP45, CFAP47, CFAP54, CFAP57, CFAP61, CFAP74, CFAP77, CFAP90, CFAP96, CFD, CFI, CFTR, CGNL1, CHD5, CHI3L1, CHODL, CHRDL1, CHRFAM7A, CHRNA4, CHRNA7, CHRNE, CHST11, CHST13, CHST2, CHST6, CIART, CIB4, CILP, CIMAP1C, CIMIP6, CITED1, CITED2, CKS2, CLCNKA, CLCNKB, CLDN1, CLDN16, CLDN2, CLDN6, CLDN8, CLDN9, CLEC14A, CLEC4E, CLEC5A, CLEC7A, CLIP3, CLMN, CLSPN, CLSTN2, CLTCL1, CLUL1, CMTM3, CNFN, CNGA3, CNIH2, CNMD, CNNM1, CNR2, CNTFR, CNTN1, CNTN3, CNTN5, CNTNAP2, CNTNAP3, COL10A1, COL11A1, COL13A1, COL17A1, COL19A1, COL1A1, COL23A1, COL25A1, COL26A1, COL27A1, COL4A1, COL4A6, COL5A1, COL5A3, COL6A6, COL7A1, COL8A1, COL8A2, COL9A2, COL9A3, COLEC10, COLEC12, COMP, CORO2A, CORO2B, COX4I2, COXFA4L2, COXFA4L3, CP, CPA3, CPAP, CPED1, CPM, CPNE4, CPQ, CPS1, CPT1C, CPXM1, CPXM2, CR2, CRABP1, CRABP2, CRACDL, CRACR2B, CREB5, CRELD2, CRHR2, CRIPTO, CRISPLD1, CRLF1, CRTAC1, CRYAB, CRYBG2, CSDC2, CSGALNACT1, CSMD1, CSMD2, CSPG4, CSPG5, CST6, CTH, CTHRC1, CTSC, CTSH, CTSS, CTTNBP2, CTXN1, CUX2, CWH43, CX3CL1, CXCL12, CXCL16, CXCL17, CXCL5, CXCL8, CXCR5, CXXC4, CYBRD1, CYP17A1, CYP1B1, CYP26B1, CYP2J2, CYP2S1, CYP7B1, CYP8B1, CYSLTR2, CYSRT1, CYTH3, DACH2, DACT1, DACT2, DAPK2, DAPL1, DBX2, DCAF12L1, DCDC1, DCHS2, DCLK3, DCN, DCST2, DCSTAMP, DDB2, DDIT4L, DDR2, DDX25, DDX43, DENND6A, DEPDC1B, DEPTOR, DES, DEUP1, DGKI, DHDH, DHRS2, DHRS3, DHRS9, DIAPH3, DIO1, DIO2, DIO3, DIRAS1, DIRAS2, DIRAS3, DISP3, DKK1, DLG2, DLG4, DLGAP2, DLGAP5, DLL4, DLX5, DMBT1, DMD, DMGDH, DMRTB1, DNAAF1, DNAAF8, DNAH6, DNAH7, DNAJB4, DNALI1, DNASE1L2, DNASE1L3, DNTT, DOCK9, DOK5, DOK6, DOK7, DPP4, DPP6, DPT, DPY19L2, DPYSL4, DRAM1, DRAXIN, DRC1, DRC2, DRC9, DRICH1, DSC3, DSEL, DTL, DTX4, DUSP1, DUSP15, DUSP4, DUSP5, DUSP6, DYNLRB2, DYSF, E2F1, E2F7, E2F8, EBF4, EBI3, ECE1, ECM1, EDA2R, EDARADD, EDIL3, EDN3, EEF1A2, EFEMP1, EFHB, EFHC2, EFHD2, EFNA3, EFNA5, EFNB3, EGF, EGFL6, EGR1, EGR2, EGR3, ELAPOR1, ELF3, ELF4, ELFN1, ELFN2, ELMO1, ELOVL4, ELOVL6, EMILIN2, EMILIN3, EML6, ENC1, ENDOD1, ENKUR, ENPP1, ENTPD1, ENTPD2, ENTPD8, ENTREP1, ENTREP2, EPHA10, EPHA2, EPHA3, EPHA5, EPHA6, EPHB1, EPHB3, EPHX3, EPHX4, EPOP, EPPIN, EPPK1, EPS8, ERBB3, ERBB4, ERO1B, ERP27, ESM1, ESPL1, ESPN, ESRRG, ETHE1, ETNK2, ETNPPL, ETV1, ETV4, ETV5, ETV7, EVA1A, EVPL, EYA1, EYA2, EYA4, EZH2, F10, F12, F2R, F2RL2, F7, FABP4, FAHD2A, FAIM2, FAM110A, FAM111B, FAM124A, FAM163A, FAM167A, FAM167B, FAM171A2, FAM178B, FAM180A, FAM180B, FAM181B, FAM20A, FAM234B, FAM24B, FAM3B, FAM43A, FANCA, FANCI, FAT2, FAT4, FAXC, FAXDC2, FBLL1, FBLN1, FBLN2, FBLN5, FBLN7, FBN3, FBXO15, FBXO17, FBXO2, FBXO27, FBXO30, FBXO41, FBXW10, FCER1G, FCGBP, FCGR1A, FCGR2A, FCGR3A, FCHO1, FCN3, FER1L6, FERMT1, FFAR4, FGD2, FGF1, FGF10, FGF11, FGF13, FGF20, FGF7, FGFR2, FGFR3, FGL2, FHDC1, FHL1, FHL2, FHL3, FHOD1, FIBCD1, FIBIN, FJX1, FLNC, FLRT1, FLRT2, FLRT3, FMN2, FMO1, FMO2, FMOD, FN1, FNDC1, FNDC4, FOLH1, FOLR1, FOLR3, FOS, FOSB, FOXA1, FOXA2, FOXD2, FOXI2, FOXJ1, FOXN1, FOXP2, FOXQ1, FOXS1, FRAS1, FREM1, FREM2, FRMD3, FRMD5, FRMPD1, FRMPD2, FST, FSTL3, FSTL4, FUT1, FUT2, FUT3, FXYD1, FXYD5, FXYD6, FYB2, FYN, FZD8, G0S2, GABBR2, GABRB2, GABRB3, GABRD, GABRG3, GALE, GALNT17, GALNT5, GALNT7, GALNT9, GALNTL6, GALR2, GAP43, GARNL3, GAS1, GAS2L2, GATM, GBA3, GBP1, GCK, GCOM1, GCSAM, GCSH, GDF1, GDF10, GDF15, GDF3, GFPT2, GFRA1, GFRA2, GGCT, GGT6, GHR, GINS2, GIPC3, GIPR, GJA1, GJA3, GJA4, GJA5, GJB1, GJB3, GJB4, GJB6, GJC1, GLDC, GLDN, GLI1, GLI3, GLIS3, GLRB, GLS2, GLT1D1, GLT8D2, GLUL, GNA14, GNA15, GNAL, GNLY, GOLGA7B, GOLT1A, GP5, GPC2, GPC3, GPD1, GPM6A, GPM6B, GPR132, GPR142, GPR155, GPR161, GPR162, GPR183, GPR19, GPR37, GPR37L1, GPR4, GPR83, GPR84, GPR85, GPRC5B, GPRIN1, GPT, GPX1, GPX3, GRAMD2A, GRB7, GREB1, GRHL1, GRHL3, GRIA1, GRIK2, GRIK3, GRIK4, GRIN1, GRIN2C, GRIN3B, GRIP1, GRM4, GSDMA, GSDMB, GSTM3, GSTM5, GTSE1, GUCY1B1, GUCY2D, GULP1, GZMK, H2AC18, H2AC25, HACD1, HAGHL, HAND2, HAP1, HAPLN1, HBA1, HBA2, HBB, HCAR2, HCN2, HCN4, HDAC4, HDAC9, HECW1, HELLS, HEMGN, HES2, HES4, HES5, HES6, HEY2, HFM1, HGD, HGF, HHIP, HHIPL2, HIF3A, HIGD1B, HJURP, HK3, HKDC1, HLA-DQB1, HLA-DQB2, HLA-G, HLF, HMGA2, HMGCS2, HOATZ, HOGA1, HOXB6, HOXD1, HP, HPCAL4, HPGDS, HPN, HPSE, HRH1, HRK, HROB, HS6ST2, HS6ST3, HSD11B1, HSD11B2, HSD17B3, HSD17B6, HSPB6, HSPB8, HTR1D, HTR1E, HTR1F, HTRA3, HYOU1, ICAM1, ICAM4, ICAM5, ID3, ID4, IDO1, IDO2, IER2, IER5, IER5L, IFNE, IFT70A, IFTAP, IGF1, IGF2, IGF2BP2, IGFBP2, IGFBP3, IGFBP6, IGFBPL1, IGFN1, IGSF1, IGSF10, IGSF21, IGSF3, IGSF5, IGSF6, IGSF9, IGSF9B, IHH, IHO1, IL17RD, IL1RAP, IL1RN, IL20RA, IL33, IL36RN, IL4I1, IL7R, IMPA2, INA, INAVA, INF2, INHBB, INHBC, INKA1, INSC, INSR, INSYN2A, INSYN2B, IP6K3, IPCEF1, IQCN, IQGAP2, IQGAP3, IQSEC3, IRAK2, IRF5, IRS1, IRS4, IRX5, ISG15, ISM1, ISYNA1, ITGA2, ITGA2B, ITGA3, ITGA8, ITGAX, ITGB4, ITIH3, ITK, ITM2A, ITPKA, ITPR1, IYD, JAG2, JAK3, JAKMIP1, JAKMIP3, JUN, KATNAL2, KCNA1, KCNA2, KCNAB1, KCND2, KCND3, KCNH8, KCNIP1, KCNIP3, KCNIP4, KCNJ1, KCNJ13, KCNJ2, KCNK15, KCNK2, KCNK5, KCNK6, KCNK7, KCNMB2, KCNN2, KCNN4, KCNQ3, KCNS3, KCNV1, KCP, KCTD16, KCTD8, KDELR3, KHDRBS2, KIAA0319, KIAA1549L, KIAA1614, KIAA1755, KIF12, KIF18B, KIF19, KIF1A, KIF20A, KIF23, KIF4A, KIF6, KISS1R, KIT, KIZ, KL, KLC3, KLF15, KLF6, KLF9, KLHDC7B, KLHDC8A, KLHL3, KLHL30, KLHL4, KLK1, KLK10, KLK13, KLK15, KLK2, KLK3, KLK4, KLK7, KLRK1, KREMEN2, KRT14, KRT15, KRT17, KRT19, KRT27, KRT80, KRT85, KY, L1CAM, L1TD1, L3MBTL4, LAD1, LAMA2, LAMB3, LAMC2, LAMP3, LAMP5, LAYN, LBX2, LCN2, LCN6, LDHD, LDLRAD3, LEMD1, LENG9, LGALS1, LGALS3, LGI3, LHCGR, LIFR, LIMK1, LIN7A, LINGO1, LINGO2, LIPC, LIPG, LIPH, LIPI, LIX1, LMO3, LMOD1, LMX1B, LONRF2, LONRF3, LOXL2, LPAR1, LPAR5, LPL, LRATD1, LRFN5, LRG1, LRGUK, LRIG1, LRP1B, LRP2, LRP4, LRRC15, LRRC2, LRRC4, LRRC4C, LRRC52, LRRC7, LRRC75A, LRRC8E, LRRIQ1, LRRIQ3, LRRK2, LRRN3, LRRN4CL, LRRTM1, LRRTM2, LST1, LTF, LUM, LURAP1L, LY6E, LY6G6C, LY86, LY9, LYPD1, LYPD6, LYVE1, LZTS1, MAB21L2, MAB21L4, MACC1, MACF1, MACROD2, MAD2L2, MAFB, MAG, MAGED4B, MAGEL2, MALL, MAMDC2, MAMLD1, MAN1A1, MANEAL, MAOB, MAP1LC3C, MAP3K6, MAP3K8, MAP7D2, MAPK4, MAPK8IP2, MARCHF4, MARCO, MASP1, MAST1, MAT1A, MATN2, MATN3, MB, MCAM, MCF2L2, MCM10, MCTP2, MCUB, MDFI, MDH1B, MDK, ME3, MECOM, MEGF11, MEGF9, MEIS1, MELK, MEOX2, MET, METTL24, MEX3A, MFAP2, MFAP4, MFAP5, MFGE8, MGAT3, MGAT4B, MICAL2, MICALL2, MILR1, MIOX, MISP, MKI67, MKX, MLF1, MLIP, MLLT11, MLLT3, MLNR, MLXIPL, MMEL1, MMP1, MMP11, MMP16, MMP7, MMRN1, MND1, MOB3B, MOCOS, MPPED2, MPZL2, MRAP2, MRC2, MREG, MRGPRE, MRGPRF, MRO, MROH6, MROH7, MS4A14, MSLN, MST1R, MT1A, MT1E, MT1F, MT1G, MT1H, MT1M, MT1X, MTARC1, MTARC2, MTCL3, MTFR2, MTHFD1L, MTMR11, MUC1, MUC21, MUC4, MVP, MXRA8, MYADM, MYBL2, MYBPH, MYBPHL, MYCN, MYEF2, MYH10, MYH11, MYH15, MYH3, MYL11, MYO16, MYO1A, MYO1G, MYO1H, MYO3B, MYO9A, MYOC, MYOM3, MYOT, MYOZ3, MYRF, N4BP2, NAALAD2, NAB2, NALCN, NALF2, NANOS3, NAPSA, NAT16, NAV3, NBEAL1, NCAM1, NCAPG, NCAPH, NCS1, NDC80, NDNF, NEB, NEBL, NECAB1, NECTIN1, NECTIN4, NEGR1, NEK10, NEK2, NELL2, NETO1, NEURL1, NEURL1B, NEXMIF, NEXN, NFAM1, NFATC1, NFATC2, NFE2L3, NGEF, NGFR, NHLRC4, NHS, NHSL2, NICOL1, NID1, NKAIN4, NKD2, NLGN1, NLGN3, NLRP2, NME8, NMNAT3, NMU, NMUR2, NOD1, NOL4, NOS1, NOS1AP, NOS2, NOS3, NOTCH3, NOVA2, NOX1, NOX4, NOX5, NOXO1, NPAS1, NPC2, NPDC1, NPR3, NPTX2, NPTXR, NPW, NPY5R, NR1D1, NR4A1, NR4A3, NRCAM, NRIP1, NRN1L, NRP2, NRROS, NRTN, NRXN1, NT5E, NTM, NTN1, NTRK3, NTS, NUAK2, NUDT11, NUF2, NUGGC, NUP62CL, NUPR1, NUSAP1, NWD1, NWD2, NXN, NXNL2, NXPH4, OAZ3, OCA2, ODAM, OGDHL, OGN, OIT3, OLAH, OLFM1, OLFM2, OLFM3, OLFM4, OLFML1, OLR1, OMD, OPCML, OPRK1, OR2A1, OR2W3, OR51E1, ORC6, OSBPL6, OSCAR, OSR1, OSR2, OTOA, OTOS, OXTR, P2RX5, P2RY6, P3H3, P4HA2, PACRG, PAFAH1B3, PAK3, PALM, PALM2AKAP2, PALM3, PAPPA2, PAPSS2, PAQR4, PAQR6, PAX1, PAX9, PBK, PBX4, PC, PCDH10, PCDH11X, PCDH12, PCDH17, PCDH20, PCDH9, PCDHA1, PCDHA2, PCDHA6, PCDHA7, PCDHAC1, PCDHAC2, PCDHGC4, PCDHGC5, PCED1B, PCLAF, PCLO, PCOLCE2, PCP4, PCSK1N, PCSK2, PCSK6, PDE10A, PDE11A, PDE1C, PDE4C, PDE5A, PDE9A, PDGFA, PDGFRA, PDLIM3, PDLIM4, PDLIM7, PDPN, PDZD7, PDZK1IP1, PDZRN4, PEG3, PELI1, PERM1, PERP, PFKFB1, PFKFB2, PGA3, PGA5, PGAP4, PGCKA1, PGF, PGM5, PHACTR3, PHF21B, PHLDA2, PHLDA3, PHYHIP, PI16, PIANP, PID1, PIEZO2, PIK3R6, PIMREG, PIP5KL1, PIWIL1, PIWIL2, PKD1L1, PKDCC, PKHD1L1, PKIA, PKMYT1, PKNOX2, PKP2, PLA2G12B, PLA2G4F, PLA2G7, PLA2R1, PLAC9, PLAG1, PLAU, PLAUR, PLCD3, PLCH1, PLCXD3, PLD3, PLD4, PLD5, PLEKHA4, PLEKHD1, PLEKHG2, PLEKHG4, PLEKHG4B, PLEKHG5, PLEKHH1, PLEKHN1, PLIN1, PLK2, PLK3, PLP1, PLP2, PLPP2, PLPP4, PLSCR4, PLXDC1, PLXNA3, PLXNA4, PLXNC1, PLXND1, PMAIP1, PMEPA1, PMP2, PNMA3, PNMT, PNP, PODN, POF1B, POLE2, POLI, POMC, POSTN, POU2F3, PPARG, PPARGC1A, PPEF1, PPM1L, PPM1N, PPP1R14B, PPP1R14D, PPP1R16B, PPP1R1A, PPP1R1B, PPP1R1C, PPP1R3G, PPP1R42, PPP2R2B, PRAG1, PRDM1, PRDM16, PRELID3A, PRELP, PREX2, PRIMA1, PRKCA, PRKCQ, PRKG1, PRKG2, PRKX, PRMT8, PRND, PROC, PROM1, PROS1, PROX1, PRPH2, PRR15, PRR15L, PRR7, PRRX1, PRSS22, PRSS23, PRSS3, PRTG, PRTN3, PSD, PSD2, PSD3, PSG1, PSORS1C1, PTCH2, PTCHD4, PTGDS, PTGER1, PTGFR, PTGIS, PTK6, PTN, PTP4A3, PTPN20, PTPRE, PTPRO, PTPRQ, PTPRU, PTX3, PWWP3B, PXDN, PYCARD, PYGM, PYGO1, PYY, QPCT, QRFPR, QRICH2, QSOX1, RAB15, RAB27A, RAB27B, RADIL, RADX, RAET1E, RAET1G, RAG1, RAG2, RAMP1, RANBP3L, RAP1GAP, RAPGEF5, RAPGEFL1, RARB, RASD2, RASGRF1, RASSF6, RASSF9, RBM24, RBM46, RCAN1, RCOR2, RDH12, RDH5, RDM1, REEP2, RELN, RELT, REN, RENBP, RERGL, RFLNA, RFX4, RFX8, RGS11, RGS16, RGS17, RGS2, RGS8, RGS9, RHBDL1, RHBDL2, RHOBTB3, RHOV, RIMBP3C, RIMKLA, RIMS2, RIMS4, RIN1, RINL, RIPOR3, RIPPLY3, RMI2, RNASE2, RNF150, RNF175, RNF183, RNF24, RNF39, RNFT2, ROBO3, ROM1, ROPN1B, ROR2, RORB, RPS6KA5, RPS6KA6, RRAD, RRM2, RSKR, RSPH4A, RSPH6A, RSPO3, RSPO4, RTL4, RTN1, RTN2, RTN4R, RTN4RL2, RUNDC3A, RUNX1, RUNX1T1, RUNX2, RXFP1, RXRG, RYR1, RYR2, S100A1, S100A11, S100A16, S100A2, S100A3, S100A5, S100A6, S100A9, S100B, S1PR2, S1PR3, S1PR5, SALL4, SAMD1, SAMD11, SAMD14, SAMD4A, SAMD5, SAPCD1, SBSPON, SCARA5, SCD, SCEL, SCG3, SCG5, SCGB2A1, SCGB3A1, SCHIP1, SCML2, SCML4, SCN1B, SCN3A, SCN3B, SCN7A, SCNN1B, SCUBE3, SDC1, SDC2, SDC3, SDC4, SDK1, SDK2, SEC14L2, SEC14L3, SEL1L3, SELENBP1, SELENOV, SEMA3D, SEMA3E, SEMA3F, SEMA4C, SEMA6B, SEMA6D, SEMA7A, SEPTIN3, SERHL2, SERINC2, SERPINA1, SERPINA3, SERPINA5, SERPIND1, SERPINF1, SERTM1, SESN3, SETBP1, SEZ6L2, SFN, SFRP1, SFRP2, SFRP4, SFTA2, SFTPA2, SFTPB, SFTPC, SGCD, SGIP1, SGK2, SGPP2, SH2D4A, SH2D4B, SH2D6, SH3GL2, SH3RF1, SH3TC2, SHANK2, SHC3, SHC4, SHISA6, SHPRH, SHROOM4, SIGLEC11, SIGLEC15, SIGLEC7, SIGLEC8, SIGLEC9, SIPA1L2, SKA3, SLC12A5, SLC14A1, SLC16A12, SLC16A2, SLC17A7, SLC17A9, SLC18A2, SLC1A1, SLC1A2, SLC1A5, SLC1A7, SLC22A3, SLC22A4, SLC24A3, SLC24A5, SLC25A15, SLC25A25, SLC25A33, SLC26A4, SLC26A7, SLC26A8, SLC26A9, SLC27A6, SLC28A3, SLC29A4, SLC2A13, SLC30A2, SLC30A3, SLC34A2, SLC34A3, SLC35F2, SLC35F3, SLC35F4, SLC38A11, SLC39A14, SLC43A3, SLC44A4, SLC47A1, SLC4A4, SLC52A3, SLC5A2, SLC5A5, SLC5A7, SLC5A8, SLC60A1, SLC67A1, SLC6A1, SLC6A14, SLC6A15, SLC6A16, SLC6A20, SLC6A3, SLC7A4, SLC9A5, SLCO1C1, SLCO4A1, SLCO4C1, SLIT1, SLITRK2, SLITRK4, SLITRK5, SLPI, SMAD9, SMAGP, SMCO3, SMIM24, SMIM43, SMOC1, SMOC2, SMR3A, SNAI1, SNAP25, SNAP91, SNCA, SNED1, SNTA1, SNURF, SNX25, SOD3, SORBS2, SORCS1, SORD, SOSTDC1, SOWAHD, SOX10, SOX11, SOX3, SOX4, SOX5, SOX8, SPACDR, SPAG4, SPAG5, SPATA12, SPATA13, SPATA17, SPATA18, SPATA4, SPATA9, SPC24, SPDEF, SPECC1, SPHK1, SPINK2, SPINK5, SPINT1, SPIRE2, SPMIP5, SPMIP6, SPOCD1, SPOCK1, SPOCK2, SPP1, SPRY1, SPRY4, SPTBN2, SPX, SRARP, SRCIN1, SREBF1, SRF, SRL, SRPX, SRPX2, SRRM3, SSC4D, SSX1, ST3GAL5, ST6GALNAC5, ST8SIA1, ST8SIA2, ST8SIA4, STAB2, STAC, STAC2, STARD13, STBD1, STEAP2, STING1, STK32A, STK32B, STOX2, STRA6, STRIP2, STX11, STX1B, STXBP5L, STYK1, SUCNR1, SULT1C4, SULT2B1, SUSD1, SUSD4, SV2A, SV2B, SVEP1, SVOPL, SYCE1, SYCE1L, SYCE3, SYDE2, SYN1, SYN2, SYNC, SYNDIG1, SYNDIG1L, SYNE1, SYNGR3, SYNM, SYP, SYT1, SYT12, SYT4, SYT9, SYTL1, SYTL3, SYTL5, TAC1, TACSTD2, TAFA2, TAFA5, TAX1BP3, TBC1D2, TBC1D4, TBX1, TBX22, TBX5, TBXAS1, TC2N, TCEAL2, TCEAL5, TCEAL7, TCF7L1, TCHH, TCIM, TDO2, TDRD5, TDRD6, TDRD9, TECTA, TEDC2, TEKT1, TEKT3, TENM1, TENM2, TENM4, TENT5B, TENT5C, TESC, TFCP2L1, TFF2, TFF3, TFPI, TFR2, TGFA, TGFB1, TGFB1I1, TGFBI, TGFBR1, TGFBR3, TGM1, TGM2, THEMIS, THRSP, TIAM1, TIAM2, TIMP1, TIMP4, TINCR, TIPE3, TK1, TLCD1, TLE1, TLE4, TM4SF1, TM4SF4, TMC6, TMC7, TMC8, TMEM100, TMEM108, TMEM117, TMEM119, TMEM121B, TMEM130, TMEM132A, TMEM132B, TMEM132C, TMEM132D, TMEM132E, TMEM139, TMEM150B, TMEM154, TMEM163, TMEM164, TMEM171, TMEM174, TMEM178A, TMEM184A, TMEM215, TMEM220, TMEM232, TMEM236, TMEM253, TMEM255A, TMEM44, TMEM47, TMEM52B, TMEM59L, TMEM74B, TMEM79, TMEM92, TMEM98, TMOD1, TMPRSS3, TMPRSS4, TMPRSS6, TMSB10, TMT1B, TNC, TNFAIP6, TNFRSF10B, TNFRSF10C, TNFRSF11B, TNFRSF12A, TNFRSF18, TNFRSF19, TNFRSF21, TNFRSF4, TNFRSF8, TNFSF15, TNFSF9, TNIK, TNNI1, TNNT3, TNS1, TNS3, TNS4, TNXB, TOB1, TOP2A, TOP6BL, TOR4A, TOX, TP53INP2, TP63, TPD52L1, TPO, TPPP, TPRG1, TPSAB1, TPSB2, TPX2, TRABD2A, TRARG1, TREM1, TREM2, TRIM14, TRIM29, TRIM36, TRIM46, TRIM47, TRIM50, TRIM54, TRIM58, TRIM63, TRMT9B, TRPC4, TRPC5, TRPM3, TRPM5, TRPV3, TSC22D1, TSHZ2, TSNAXIP1, TSPAN11, TSPAN19, TSPAN2, TSPAN5, TSPAN7, TSPAN8, TSPEAR, TTC39A, TTC39B, TTK, TTLL7, TTYH2, TUB, TUBA4A, TUBA8, TUBB3, TUSC3, TXLNB, TYMS, TYRO3, UBE2C, UBE2QL1, UBTD1, UCN, UGT2B11, UGT8, UHRF1, ULBP1, ULBP2, UNC13C, UNC5A, UNC5B, UNC5CL, UNC80, UPK2, UPK3A, UPP1, USH1C, USP44, USP49, USP54, UTS2R, VANGL1, VASN, VAX2, VCAN, VEGFD, VEPH1, VGF, VIPR1, VIT, VLDLR, VSIG1, VSTM2L, VTCN1, VWA1, VWA5B2, WASF3, WDR17, WDR72, WDR87, WDR93, WFS1, WNK2, WNT10A, WNT11, WNT3, WNT4, WSCD2, WTIP, WWOX, XG, XKR5, XKRX, XPNPEP2, XPR1, YPEL4, ZBTB16, ZBTB21, ZBTB8B, ZCCHC12, ZFHX4, ZFP36L2, ZFP69B, ZFPM2, ZMAT3, ZMAT4, ZNF385B, ZNF469, ZNF536, ZNF581, ZNF804B, ZNF831, ZNF883, ZNHIT2, ZSCAN4

Column: 13148_2018_579_MOESM2_ESM.xlsx-S4-Unnamed_4; 13148_2018_579_MOESM2_ESM.xlsx-S6-Table_S6_List_of_452_target_transcripts_of_miRNA_potentially_regulated_by_methylation_after_mimic_transfection_in_TPC1_cell_line
Genes (450): AAK1, ABCC4, ABI3BP, ABTB3, ACKR2, ACSL6, ADAM22, ADAMTS5, ADGRA3, ADIG, ADM2, AGPAT4, AIF1L, AK7, AKAP12, AKR1C2, AKR1E2, ALDH1A1, ANK2, ANK3, ANKRD37, ANKS1B, ANO5, ANTXR1, AQP4, AR, ARHGAP24, ARHGAP28, ARHGEF28, ASPG, ASXL3, AVPR1A, B3GALT2, B3GALT5, B4GALNT2, BARX2, BCL2, BCO1, BHMT2, BMP2, BMP8A, BMP8B, BRSK2, CACNA1B, CACNA1D, CACNA2D1, CACNB4, CADM2, CASZ1, CCBE1, CCDC141, CCDC146, CCDC170, CCDC39, CCDC85A, CCDC9B, CCN1, CCSER1, CD300LG, CD36, CDC14B, CDC42EP2, CDHR3, CDON, CFAP210, CFAP61, CFAP90, CGNL1, CHRNA4, CHRNA7, CILP, CIMIP6, CLCNKA, CLCNKB, CLMN, CLSTN2, CLTCL1, CNNM1, CNR2, CNTFR, CNTN3, CNTN5, CNTNAP2, CNTNAP3, COL23A1, COL6A6, COLEC10, CORO2B, CPS1, CSGALNACT1, CXXC4, CYBRD1, CYP8B1, DACT1, DACT2, DDIT4L, DENND6A, DIO2, DIRAS2, DLG2, DLGAP2, DNAJB4, DNALI1, DOK6, DPP6, DPY19L2, DRC9, EBF4, EDARADD, EFEMP1, EGF, EGR1, ELMO1, EML6, ENPP1, ENTREP2, EPHA5, EPHB1, EPPIN, ERBB4, ERO1B, ESRRG, EYA1, EYA4, FAM124A, FAM163A, FAM167A, FAM234B, FAT4, FAXDC2, FBXO17, FBXO27, FCGBP, FERMT1, FGF11, FGF7, FHDC1, FHL1, FLRT1, FOXJ1, FOXP2, FRAS1, FREM2, FYB2, GABRB3, GALNT9, GATM, GBA3, GDF10, GFRA1, GHR, GJB6, GLDC, GLI3, GLIS3, GLUL, GNAL, GP5, GPM6A, GPM6B, GPR132, GPR37L1, GPR83, GPX3, GRIK2, GRIK4, GRIP1, GSTM3, HAP1, HDAC4, HECW1, HFM1, HIF3A, HLF, HMGCS2, HS6ST3, HSD11B2, HSPB8, HYOU1, ID4, IER2, IGFBPL1, IHH, IHO1, IMPA2, INHBC, INSYN2B, IPCEF1, IRS1, IRS4, ITGA8, IYD, JAKMIP3, KCNA1, KCNA2, KCNAB1, KCNIP3, KCNJ1, KCNJ13, KCNK2, KCNMB2, KCTD16, KIAA1614, KIF19, KIF1A, KIF6, KIT, KLF15, KLF9, KLHL3, KLHL4, KLK15, KLK2, KY, LAYN, LGI3, LHCGR, LIFR, LIPG, LMOD1, LMX1B, LPAR1, LRFN5, LRIG1, LRP1B, LRP2, LRRC2, LRRIQ1, LRRIQ3, LRRTM2, LYPD6, MAFB, MAP3K8, MAPK4, MAPK8IP2, MASP1, MAT1A, MATN2, MEIS1, MLF1, MLLT3, MOB3B, MPPED2, MRAP2, MRO, MYH11, MYO1H, MYO9A, NCAM1, NCS1, NEB, NEBL, NECAB1, NEGR1, NEXN, NFATC1, NHS, NLGN1, NOL4, NOS1, NPR3, NPY5R, NR4A3, NTN1, NWD1, NWD2, ODAM, OGDHL, OLFM3, OLFM4, OR2A1, OSBPL6, P2RX5, PALM2AKAP2, PAPPA2, PAX1, PBX4, PCDH11X, PCLO, PCSK6, PDE10A, PDE11A, PDLIM3, PEG3, PFKFB1, PFKFB2, PGCKA1, PGF, PGM5, PKIA, PLA2G4F, PLA2R1, PLEKHG4B, PLEKHH1, PLP1, PLSCR4, PNMA3, PPARGC1A, PPM1L, PPP1R16B, PPP1R1A, PPP2R2B, PRDM16, PRIMA1, PRKCA, PRKCQ, PRKG1, PRKX, PROX1, PRPH2, PRTG, PTCH2, PTPN20, PYY, RADX, RAG1, RANBP3L, RAP1GAP, RARB, RASSF6, RCAN1, RDH12, RFX4, RGS16, RGS8, RGS9, RIMKLA, RIMS4, ROR2, RPS6KA5, RPS6KA6, RSPH4A, RUNX1T1, SAMD5, SBSPON, SCML2, SCN3A, SCN3B, SCUBE3, SDK2, SEC14L3, SEMA3D, SEMA6D, SERHL2, SERTM1, SETBP1, SFRP1, SFTPC, SGCD, SGIP1, SGPP2, SH2D4B, SH3GL2, SH3RF1, SHANK2, SHPRH, SLC14A1, SLC16A2, SLC1A1, SLC1A2, SLC25A15, SLC25A25, SLC26A4, SLC26A7, SLC29A4, SLC39A14, SLC5A5, SLC5A7, SLC5A8, SLC6A15, SLC6A3, SMAD9, SMCO3, SMOC1, SMOC2, SNAI1, SNCA, SNED1, SORBS2, SORCS1, SORD, SOX5, SPATA13, SRF, ST8SIA1, STARD13, STEAP2, STOX2, STX11, STXBP5L, SYN2, SYNM, SYT4, SYT9, TBC1D4, TC2N, TDRD6, TENT5B, TENT5C, TFCP2L1, TFF3, TGFBR3, TIMP4, TMEM132B, TMEM132C, TMEM164, TMEM220, TMEM47, TMOD1, TMPRSS3, TNFRSF11B, TNFRSF19, TNS1, TNS3, TNS4, TOX, TP53INP2, TPO, TPPP, TRIM50, TRIM58, TRMT9B, TRPM3, TSPAN5, TSPEAR, TTLL7, TTYH2, TUB, TUBA8, UGT8, UNC80, UPK3A, USP44, USP49, USP54, VANGL1, VEPH1, VIPR1, WASF3, WDR72, WDR93, WFS1, WNK2, WNT11, WNT4, WSCD2, WWOX, ZBTB16, ZBTB21, ZFP36L2

Column: 13148_2018_579_MOESM2_ESM.xlsx-S12-Table_S12_Characteristics_of_the_primers_used_in_the_transcripts_expression_levels_analyzes_by_RT-qPCR
Genes (9): DOK6, EIF2B1, FHL1, FLRT1, MOB3B, MPPED2, MRO, PUM1, STXBP5L
